Gene lists read by software from the paper's tables and supplementary files (Rummagene). Names were converted to human gene symbols, whatever the organism studied; row order is not kept.

Genes (12): CCL2, CXCL10, IL10, IL13, IL15, IL17A, IL2, IL4, IL5, IL6, IL7, IL9
Column: 41467_2024_51337_MOESM4_ESM.xlsx-Fig_S5E-Plasma_cytokine_concentration_in_mice_treated_with_GPC2_CAR-GD2_BiCE_T-cells

Paper: PMC11336212
